Gene lists read by software from the paper's tables and supplementary files (Rummagene). Names were converted to human gene symbols, whatever the organism studied; row order is not kept.

Genes (74): ZNF565 CAPN2 ARL6IP5 TCF7L2 TBC1D1 PARD3 C2CD2 SLC6A11 ANKRD27 MBD5 DNTTIP2 ESRRG MBP PDE3A FNBP1 ABI3BP COL15A1 IRAG1 IGFBP2 KCNMB4 CNIH3 PTPRN2 SLC4A4 CAMK1D DSCAM AK7 MECOM MALRD1 ATXN1 TBX4 ZNF827 HEXB CACHD1 CDH4 DNAH11 ROBO2 TENM3 ADCY9 TEK DPP6 KIF16B NREP RNF144B WWOX OSBPL6 NOX4 GAS7 ELAPOR1 DGKB LSR TEAD1 MAPK8IP2 SMYD3 PANX1 CHRM3 PRKCB ERG RAD51B HS3ST4 DPYS CDH13 SMOC2 MTCL1 CHN2 NRG1 TMEM178B LPP MAPKAP1 TMEM132D EPHA7 PTGER3 RPS5 SCARB1 FRMD4A
Column: 42003_2020_1416_MOESM9_ESM.xlsx-Supplementary_Data_7-Unnamed_11
Caption: we further performed a sex-stratified GWAS. Of the 195 suggestive associations found (Supplementary Data **7**)  Supplementary Data 7

Genes (45): RPS6KC1 IL19 DNAH5 KIF16B IQGAP2 ANK2 PRKCB MEIS1 ARNT2 C9orf153 ARHGEF28 FRMD4A OPCML PRKN ZNF565 PADI2 NKAIN2 SPRING1 LIN9 TENM4 SUGCT ADGRD1 ZNF682 CSMD1 PDE3A THSD4 MUC22 DCC TGFBRAP1 DNAH14 ARHGEF5 BRME1 FGF12 RBMS1 GTF2H3 ZCWPW2 OSBPL6 CTNNA2 MAD1L1 ANKFN1 RUNX1 C2CD2 CDH13 MKRN1 SEMA5B
Column: 42003_2020_1416_MOESM8_ESM.xlsx-Supplementary_Data_6-Unnamed_11
Caption: genera based on the regression coefficient values of nutrition (Fig. 1 and Supplementary Data **5**)  Supplementary Data 6

Paper: PMC7674416
